Paper: PMC9776418
Gene lists read by software from the paper's tables and supplementary files (Rummagene). Names were converted to human gene symbols, whatever the organism studied; row order is not kept.

Column: cancers-14-06255.nxml--Target_Gene
Caption: targets of miR-22 known to act as bona fide oncogenes and tumor suppressors genes (**Table 1**)  Validated miR-22 target genes in cancerSIRT1CDK6CD147ERaErbb3WNT1CD151CDKN1ANCOA1GLUT1SP1HDAC4MYCBPHDAC6LGALS1HIF1ANET1TIAM1BTG1LGALS9MMP14SNAILACLYTIP60 *NRAS *TWIST1 *TET2PTENCBL *FOSB *PAD2 *
Genes (23): TIAM1, BTG1, WNT1, MMP14, LGALS9, BSG, CD151, MYCBP, HDAC6, LGALS1, SNAI1, SLC2A1, NCOA1, SP1, SIRT1, ACLY, HIF1A, CDK6, HDAC4, PTEN, CDKN1A, NET1, TET2
